Paper: PMC10211428
Gene lists read by software from the paper's tables and supplementary files (Rummagene). Names were converted to human gene symbols, whatever the organism studied; row order is not kept.

Column: Table4.XLSX-sheet1-Unnamed_1
Caption: Click here for additional data file
Genes (1205): WDTC1 IFNGR2 SCNN1G IP6K3 ZNF34 B4GALT2 UQCC2 ATP10B MAPKAPK3 PITHD1 TNFRSF1B TCF25 DAGLB ARHGEF37 STIM1 AGFG2 KCNK16 SLC48A1 PES1 EIF3B TRMT61A POLB FIZ1 BIRC5 EARS2 SERAC1 CA7 IHH TRPV2 FXR2 DUSP5 CD4 SERPINB6 RAB25 NACC2 ABHD3 C1orf122 AGPAT2 POLR3C STK40 VAC14 ACP5 CDKN1C LRCH4 SLC52A2 GJA4 MILR1 ADAMTSL5 ADRB2 CCDC85C IDH2 NDUFS3 C5 AKAP10 NT5C PTX4 EFS DOCK9 SHISA4 PMEPA1 CCDC149 LPIN1 WRAP73 COG7 STAT1 ERP44 IFFO1 D2HGDH ZNF646 OCRL C1orf174 ARF1 SLC39A5 NDEL1 AVP SEPTIN9 SLC8A3 ACSS3 GSG1L SLC27A5 TIAM1 SRC CPNE1 SLC17A9 GABARAPL1 IL15RA ELP5 C12orf57 HPSE RPUSD1 ASRGL1 PRSS55 ZBTB12 PPARD NKIRAS2 TBC1D7 GLRX SLAMF8 PLEKHA7 KIF26A SNF8 ZBTB47 CCDC158 SH3TC1 KCNK3 OSBPL5 SALL2 XRCC6 HSF1 PHB2 TBC1D17 DMRTA2 TRAF7 XAB2 BLK RUSF1 FRMD4A AFMID NDUFB11 CALY CEP83 KLHL29 ELL3 PPP2R3B JMJD8 RGS19 CXCR2 CIMAP1C TPI1 STRADA ABHD5 ATP4B FAM222A LAMB2 ASGR2 KDM6B DESI2 RBM19 DHX34 IL27RA ADSL PRPF40B CLYBL ARHGEF6 MCRIP1 VMA12 NSD1 RASA4B YTHDF1 CDK18 SPOUT1 OTOP3 POLDIP3 SPECC1 SIT1 ARHGEF10L DNAI2 MRPL12 SLC25A25 EDAR SLC26A6 LETM1 NAXE PDLIM7 SPARC ATXN1 CLASP2 TJP3 LSM12 WDR17 FES ELSPBP1 WDR74 HSD17B3 S100A4 DPF3 CIC GON4L PACS2 FAM53B SPTB B4GALT7 MAB21L4 ATPAF2 NAA80 TRIM28 MAP2K7 ITGB2 CPXM2 STK10 MAPKBP1 COXFA4L3 TSEN54 EXD2 BTBD17 STRA8 XG ANKRD7 ISY1 ANKRD6 EPHB3 FGF22 FAM3A PDXK FGD2 TRAPPC2 DYNLT4 UBA3 BCL2L12 KCNAB3 GINS2 DPCD ALOX15 P2RY2 ZC3H3 TUFM PIK3R1 NTF3 MOSPD3 LY6G6C SYT3 BCR THRAP3 ABCA2 CLMN PAQR4 FAM110A SLC5A12 KATNIP CLSTN1 HYAL3 C1QTNF1 BEST4 RNF121 YLPM1 SFRP5 BAP1 NGEF FOXJ1 KIRREL3 ODF2 WDR81 PDCD11 MED26 PRF1 RFX2 PLEKHO1 CLCN1 TMTC3 ST3GAL4 CDIPT PICK1 ACSF2 WDR55 ATP2A3 ACSM5 NCDN SMU1 CRB2 PDE2A SSR1 EXD3 METTL26 SRP68 CD74 FAM228B TRIM3 SLC30A3 PGLYRP2 S100A14 THBS1 MRPL54 NFATC4 SIPA1 PTPN6 SIAE SLC38A12 RAB3A PRPSAP1 RTN2 TMEM38A PRPF31 HDAC9 CD14 ABHD1 ZFAT BCKDHA FBF1 PKD1 NCAPG2 CASP7 SMPD3 ASCL2 ZBTB46 ACADVL FZR1 APC2 DDIT4 ZNF76 THBS2 GALNTL6 H6PD DIRAS1 DDX19B CCL20 MRPL4 NAT10 RIPK1 PCBP4 CTSW CECR2 SCNN1B HDAC4 SMCHD1 CMTR1 HAL LDAF1 TMEM18 C16orf89 ARMC2 IGF2BP2 ANAPC15 GNB2 EVC KLHL42 BBLN CSNK1G3 SPEF1 RECQL5 DVL2 FRRS1 LCN12 SPATS2L COG3 CDK10 IGF1 DDX17 PHF1 LEF1 MMP9 CALHM2 OTUB2 RAB40C TCAP VSTM2B PCSK7 APRT MIEF2 GJC2 GNB3 C8B DGKZ DAPK2 PPFIBP2 POU2F2 CCDC47 AARS2 ACTL6B KIF12 TMEM9 SLIT1 GPR132 SPDL1 USP22 COL13A1 CTU2 FGF11 SLC25A39 PLEKHG5 GLIS2 NOXA1 IGFBP2 UCN ESD RANBP17 MYO15B VPS52 ARHGEF4 ABHD14A LAMTOR1 SMARCD3 IPO9 RPL31 HDHD3 C1R SACK1H ATP8B1 ZNF512 AVL9 LAT GFRA2 CLCN2 DGCR2 STATH CELF1 GNG3 RND2 NECTIN2 LRRC25 CDH22 SLC12A5 RHCE TRIM27 IMPDH1 PEX6 PLA1A FAM131A XPO6 EIF4EBP1 RPP25 SSH1 COLGALT1 SLC17A1 PIK3R3 P3H1 CNOT4 ICAM2 NPTXR MOB3C RNF223 PHACTR1 PPFIA1 CANT1 SEMA6C FBXO6 BAK1 SEMA4D GBP1 TOMM22 MBTPS1 GLYCTK KCNT1 NES SH2D3C TAB2 ISOC1 RBX1 ZNF576 TRPM2 RNF4 ZFR2 NGB DNAJB2 RNASEH2B XKR8 OGDH HOXC8 ADD2 TK1 GRAP2 MPPE1 SGCG RTL5 FSCN1 PABPC4 PIK3CD PPP1R12B CCND1 NICN1 DTNBP1 PLEKHG3 CLCN7 NEUROD2 AGRN RTKN BCS1L USP5 CNOT3 ZNF614 SHPK GTF3A GNL1 ABCG1 BCAP31 DCTN1 RALGDS CAPN8 EDN3 IAH1 CDPF1 TDP1 SND1 HDHD2 DUSP28 TRPC4AP NME4 GZF1 A4GALT ALG10 TTC9B DUSP18 NDRG4 CEP85 IGF2R AS3MT TMEM150A ASXL1 INO80 MAFG ROS1 DOCK6 CAGE1 USP40 CABP1 ELMO2 USF1 SYK POR CSF2RA GNB1 SNAI2 UNC13D SYT9 NAPRT CIDEB GNS PDXDC1 GIPC3 PLOD1 WNT10B NLE1 MINK1 MTMR14 UGGT1 CCNQ VARS2 FOLR2 CNP TOMM40 MED20 INO80E MLH1 ZMYND10 EEPD1 RIPOR1 RECQL GCK DRD2 KANK3 TRAK1 PLCH2 AEBP1 MED15 PGAP2 ANKS3 TMEM98 SEMA4C PRELID1 ANKRD13D ZNF41 BNIP5 CHST11 ATRAID SLC1A2 TAF1A FBL CDC37 RAB42 CHCHD3 MCM7 FAM163B NUP37 ZNF174 CABIN1 LDLRAD3 PAFAH1B3 COG8 EIF4G1 PGS1 ATF5 EIF2B1 PISD EFNA4 ARFRP1 SSH3 PALB2 POLR3B FCRL5 ABHD17A GTF2IRD1 TNIP1 CYP2E1 RPL28 RBP7 RABEP1 GIMAP5 PLIN5 LRPAP1 NARF OCEL1 MFSD12 ADCK2 SUGP2 SGTA BID TRADD ADCY9 NXT1 RELA WSCD1 NFKBIE CUTC CAPS VAMP5 SLC12A4 MAP3K9 ZFYVE1 ITGA10 CD82 CGN SLC29A2 AACS SREBF2 EGFL7 POLR1G ASB2 KIF2C CPT1C STRA6 SCD5 ST6GALNAC4 ZNF692 FUOM MYH11 PRPF18 MYBBP1A DICER1 SH2D5 FAM209B MPRIP CD8A AQP7 EIF3C COQ5 SOX10 ARMH1 PPP1R1A DLG4 RASSF3 TOM1 TULP3 ACOT9 CLDN23 HUS1 SBNO2 CDK9 MMP15 JOSD2 CCDC80 TBC1D8 KLHL17 BUD31 FAM20C PDAP1 GLRX5 RAPGEFL1 SEC31A IL4I1 S100A9 KARS1 LRRC14 TMEM94 FRMPD1 DCUN1D2 HDAC5 PLIN3 SMPD1 LZTR1 CARNS1 RAB11FIP2 HAUS7 GTF2F1 SEMA7A UBALD1 RGS14 NELFCD RAB7B MCM6 ALDOC ACO1 GCNT4 SAMD14 IFT88 HACL1 C1orf21 ARMC7 MYL4 GLUD1 RGMA MRAP2 HGS SMPDL3B LSM10 MDK IRF1 SELENOS NMT1 NAT9 LAT2 PRCC WDR97 KLHL41 XPNPEP3 RABAC1 GPRC5C SLC16A2 FBXO10 SLC52A3 MRPL38 NDUFB2 SSBP4 ARPC5L KDM5C WWP2 BDNF MOB3A ALYREF CDC16 GLI1 PDGFRB RAB4B DPYSL5 ACTB CFAP77 TPRG1L RTEL1 LMTK2 CDCA5 NEIL1 DDAH2 RNF166 GFY SSRP1 ANXA5 KLHL22 PTDSS1 AHSP ACAN MAGEH1 GUCD1 FCGR1A BIN1 IL17REL DAG1 RNF43 TICAM1 IL33R RXRB TMC4 TOMM40L DGAT1 ADRA2B AK8 SMCR8 SPIRE2 MTCL1 FADS3 PKP3 MTG1 DNAAF8 FCGRT LYPD1 DCBLD2 DTX3 COX19 ANTXR2 PRMT5 MTCH1 BBS4 KDM1A HLX GGA3 ADCY5 CARD9 MON1A DCAKD XRRA1 TBCCD1 PLPPR2 MPND STK35 APP WDR37 PPP2R1A PDE8B TUB TTC31 SCGB1D1 FOXJ2 PHACTR4 COL4A2 DENND5A CLEC12B NTF4 C12orf43 NAP1L4 MAPK1 SLC27A4 MIEF1 CYGB PSMD13 TAFA5 TM6SF2 RABGGTA KRT14 MYOM1 CEBPE SLC37A1 BATF2 CAPN5 CSTA GAPDH PKN1 BAIAP2L1 PSMG3 KLC1 TAF3 RBFOX1 PANK4 ZBTB49 CBFA2T2 SIRT2 PSD IGDCC4 CATSPER4 GDNF BSG AAAS CPLX1 KIAA0586 PANX2 EIF4A1 TPX2 KCNIP2 ORMDL2 SMG9 IKBKG SERPINA11 RAB15 TMED9 SCYL1 NDE1 FAM78A GATD1 PKM LRP3 MTA3 CGREF1 PTK6 PPDPF MAML1 KIF7 MSANTD1 TMEM51 ENO2 APBB1 FAAP100 SLAMF1 ARSG DESI1 PDPR ZSWIM7 CPAMD8 WNT7B THBS3 PPCDC TOP2A DYSF ZSCAN31 SLC9A6 CHCHD6 RTN4RL2 FOXP3 OAZ2 PIGU PGAP3 SH3RF3 DEPDC5 KCNC3 CLK3 TTC38 TAF6 HSDL2 CHD2 TMEM100 DUOXA1 PHRF1 MCFD2 DBF4B GZMM ZC2HC1C COA1 NOS3 ABLIM3 ABHD8 TCN2 DMTN PRKAR1B LPL MNT SARDH CCDC93 ARNT2 PTDSS2 ADORA1 APOBEC3B ANKRD28 PIN1 PGP IL10RB AUP1 RAB11B TMEM107 HYAL1 IL9R RRP7A MAP2K3 PTGR1 SPTLC2 COG1 HSF4 LARP1 KLHDC9 PCDHGC5 FLNA GNPDA1 LGMN LEP GRK6 TLN2 VOPP1 RLN3 EPO ABCB4 BMP4 MINDY1 WDR3 UBXN2B HHLA2 BMPR1B CST9L NSMF HK3 ACTMAP KLHL30 UBA7 TGFB1 RAB31 BRD2 GFAP MKNK2 TBC1D10B NAB2 TNK2 TMSB10 FLII SYNJ2 CHST15 CYSTM1 MAPK7 EMILIN2 YAE1 HIGD2A PRKRA SEMA3B EBF3 KLRB1 TUBG2 SLC2A9 SP5 ACIN1 SCIMP DNPEP CDKN2C PPCS RNF24 GSTA2 LMNA SZT2 PPP6R2 NQO1 MYH7B HEATR5B NDUFV1 CD96 MRC2 SLC11A1 DPP9 TMEM184A CCDC77 FAM117A IVD NDOR1 AURKA MOCS1 CCDC175 PPP1R12C LRRC2 SURF4 CCDC198 ADCY4 SYNE2 KRT31 TMEM134 TMEM258 IGSF9 TEAD2 CLEC16A SON VAMP8 HIRIP3 NOM1 SLC26A9 CD59 PRMT8 STK33 BCL6B LMAN2 LIPT2 ASS1 TEDC2 EVA1B CPZ DUS3L TMEM163 COASY TUBB3 CEP250 HS2ST1 GJB1 MPV17L2 EFNB1 WBP1L SLC43A2 PPP1R3E CALN1 SEMA4F PAMR1 NOSIP FADS6 LRRC56 ARHGEF16 TMEM216 PGLS SMYD5 CENPO SRPK3 CMKLR1 PSD2 SLC7A1 SNX6 CABP7 IDI1 OVOL1 DEFB115 NIBAN3 NR0B1 PALM FAM194C ATP1A2 PSMC3 MALT1 TM2D3 FRMD4B LRFN4 EXOC2 DHX58 EEFSEC B4GALT4 PRP4K PVR JPT1 MYBL2 CD52 MMRN2 MRPL45 UROC1 GPKOW NUDC B3GAT3 GPRC5D ZNF687 NRIP2 DPPA5 FAM110D PDZK1IP1 DYNLL2 CTPS1 RIN2 ATOSB KDM2A ZNF251 PLD4 CBS ISYNA1 RPS12 TTC19 DRC10 TBX2 ARAP3 PRMT2 FBXO25 DNAL4 FOXF2 ZNF512B SLC12A7 INTS1 SMPX QKI SLC25A29 CDR2L C19orf53 BSPRY SLC35A4 MIF4GD EFNA1 TIMM17B TRIM36 CPT1B KATNB1 RGL2 PIGZ FHOD1 RUNDC3A PIK3AP1 CRTAP SMUG1 ITIH3 ATF3 BYSL IDO1 UBE2QL1 SLC4A2 MTCP1 MATCAP1 ACBD4 ASPHD1 KIF18A SLC12A9 HACD4 KAT5 GPSM1 PDPK1 TMEM61 NFASC PROM2 FAM135B MEX3B TATDN2 HDAC11 RIPK3 REV1 PRKAR1A HCK IKBKB DNASE1 H3C6 MSRB1 PREX2 NDUFA10 TBX1 MAN1B1 INO80B CD72 JAG2 RPS4X CST11 PCDH8 SLC35G2 SCRN2 ICOSLG TAGLN PLA2G2F SYT17 B4GALNT1 MAPK11 RAB30 BAIAP2 ENHO EFEMP2 ATXN1L TMC6 CIT TPM2 LEPROT ZNF550 ARVCF MAPK8IP1 ATP5IF1 ZMIZ2 ZNF358 SLC45A1 CDH11 NADK CCDC22 AKNA SLC10A3 MFAP4 PRR19 FBXO41 CARM1 DAW1 TAMALIN MAP2K6 DHTKD1

Column: Table4.XLSX-sheet2-Unnamed_1
Caption: Click here for additional data file
Genes (679): EMC4 MOB2 DNAJB11 GRIPAP1 TNPO2 ITM2C WNT7A NTMT2 PCID2 SHQ1 PIP4K2A AKIP1 SLCO2A1 BTBD2 TASOR2 DUSP3 S100Z ADGRF4 SLC39A5 TBC1D17 PDZD9 PNPLA6 MUC1 GBA3 ZNF512B ANKS3 THNSL2 NEDD4 CHI3L2 SCARB1 EPHB6 TCAP NDUFC2 GLP1R HERC3 JADE2 DEF6 HAUS2 WWP1 KCNQ2 SPN FAM234B ACTN4 NME1 IFITM5 IFT80 SLC25A51 DUT SLC35A4 EDNRB TMEM67 PIERCE1 OBI1 CD300A NOXA1 CSF2RB MYO18B GNAI2 COLGALT1 IFT140 GPKOW FARP1 HNRNPD CCK TACC1 CLIP2 CNST MDGA1 WNT11 MUC20 AGRN HMG20B DLX4 SCML4 RHBDL2 CAMKK1 KRT14 PTP4A2 EIF3L NUP188 TPX2 SLC2A6 FBXO22 ANKMY1 NUMA1 MRPS18C LY6E ECH1 PRR32 RGS4 RBMS2 ACTR3 MRPL30 ZNF462 ZNF277 GABRB1 BCLAF3 GNAZ ECD FBXO21 SH2D2A TMT1B ERP27 NUP98 TRAF4 C1QTNF6 MSX1 POFUT3 CNMD MAPT NAGS CLRN3 GPNMB KRT2 ANXA5 UQCC6 CLK2 ADGRL1 SEPTIN3 DIS3L2 TKT LEMD1 PHF3 PCSK1N CDCA3 ARHGAP24 TFAP2C TAF6 PSMD9 HAGH MSR1 DDI2 METTL25 FKBP9 CHMP4A TFB2M SNX33 RASGRP4 PIGM ULK1 TCAIM ITIH4 OCLN SMYD3 CHUK PSMC6 SLC25A34 STXBP3 RIDA C1QA FAM174A SSTR5 TTC38 CCKBR C2orf42 CELF3 CHST3 NUPR2 TMEM125 TMEM254 PLEKHG6 TACO1 REV1 MSI1 WDR7 ST6GALNAC2 TBC1D1 RTN4RL1 TSPAN17 CABIN1 SHISA9 GAPDH TMEM9 ERBB2 HOXB7 CNPY4 CCDC166 DRP2 SYNDIG1 PLAC1 CENPS CFAP96 BAZ2A TSPAN5 SRSF4 FAM177B OSCP1 MSRB1 NSMCE1 ARMCX5 CRIP2 COX7A1 SNCAIP HMGCS2 GATAD2A FANCD2 IL6 P2RY12 TARS2 GABARAPL1 ZNF581 MGAT4A DHX35 DGAT1 ADAMTSL5 ALDH1L1 SPEGNB DNAJC16 ACAN NCAM1 NVL RAD51B FKRP SLC5A12 S100A9 STOML3 GOLT1A LINGO1 CDC20 LIMS2 TAF4 BRI3BP PHLDB1 CZIB CA10 VAPB ZNF10 ZNRF2 EMD FES PIGO DCTN2 KIF2C GPAT4 SRSF3 FURIN SIRT7 CACNA2D2 ATP2A1 KIF1A PSMD13 SNRNP35 FAM53B CYTH4 COPS4 SOD3 GFAP ALG5 SLC2A2 ITGB1BP2 CHKA RPS7 PACC1 PRDX1 ZSWIM3 PABPN1 HUS1 ARF5 VAC14 LZTR1 TARS3 BMP4 ENTPD1 COPS7A EFCAB5 DDX39A MCF2L GPRC5D CFAP92 ULK4 TMEM231 DYSF RPS6 PJA1 NCF2 ALDH3B1 JOSD1 MTRF1 CERS4 RHO FGFRL1 PIANP SLC22A3 CORO1A IVNS1ABP ATRN ACBD3 KIAA0408 CLN3 MGAT3 DNASE1L2 WDR59 CCDC198 ALAS1 POSTN CYTH1 RARG DNAJC12 GSTO1 NDOR1 ZNF34 LDHD PEX2 TMEM129 FAM20B POLR2G BEGAIN MRPL4 UMOD PLB1 SH3GL1 ASPSCR1 UBE2QL1 TANGO2 FLNC TMEM115 TRAK1 IAH1 DNAJB5 MCRIP2 TEX36 TSLIG1 OCSTAMP CDC25B PTCH1 TRPV5 HHIP DCXR HPCA QPRT CDIP1 WNT7B NRP2 SLC27A5 PRDX2 PUF60 FOXP3 NDRG1 APLP1 PTN FOXN1 ALDH7A1 SUZ12 MRPL19 MYOM2 C22orf23 EHD2 SEMA4D PIP5K1C NPDC1 MPND CRLS1 DRD2 CD5L LSM8 IL12RB2 CCT7 MIEN1 CDC27 WDR46 MOB3A HAUS6 TELO2 HAUS7 FOSL1 MATCAP1 CAMKV TEAD1 GCKR PRDM8 STUB1 NOX5 CATSPER4 MYH15 MLXIPL ATP6V1D SMARCC2 RPL3 ZNF662 GIMAP1 P2RX1 SPOUT1 DLGAP4 MX2 LHFPL7 TMEM52 NFASC HPSE2 PPAN PPOX RIPK1 CALCOCO1 TTLL11 CSTPP1 GCSAM PXDN MTERF3 DCAF11 SYT14 CFAP251 AMPD3 SLC24A2 PTPRH GATAD1 AEBP1 MAP1LC3A SLC17A5 ABCA3 SYT17 CNRIP1 OBSL1 C1RL KBTBD12 ADCYAP1 SIT1 HDAC10 AK8 EBF3 MMP2 LRRC59 PNISR SH3PXD2B LEPR SLC35H1 TUBB3 ST18 PDK4 SPHK1 ZDHHC15 FAM167A INHBA C1QC XG PTGR1 SCN9A ANGPT4 OCM SH3TC1 POU6F1 ADGRA1 ENO3 TBC1D25 RAB6B ANKRD1 IL15RA TSPAN18 NIBAN3 DYM S1PR5 PCGF2 EVA1B TSNAXIP1 JAKMIP2 CD226 IFT88 DNAJC2 THSD4 OTOP3 NQO2 SLC52A2 IYD MAPRE3 CTNNBIP1 PACSIN3 FTL TMEM156 TLR9 CD80 TNFRSF1A CBS ECI2 DCP1B USP48 KLRG1 PTPN5 PPP1R26 CTSD ALDH16A1 GPRASP3 XTBD1 GLS SLC22A12 APOBR TMEM192 PYCR1 NEUROD2 NRAP KIAA1958 MRPL36 ZNF674 TAP1 MATK TCN2 CRIPT TTYH1 NCKIPSD SCRN2 DNAAF8 TSSK4 XYLB GABRA4 SLC3A1 OGDH AKT3 PIGL EPHA2 ODF2 FBLIM1 STK11IP RRAGD ZRANB1 DEPDC4 GALNT15 RUNDC3A ARMC8 NLRX1 AREL1 TPM1 HEXD ASPN CFAP36 SETD9 SLC7A9 PDLIM4 LPIN3 CPXM2 SKIC8 RGP1 HYAL2 GGA1 SPSB2 UROD FLNA AP4E1 LMX1B RAP1GAP RING1 HMGA1 PPP1R16B ADNP KCNIP3 TICRR A4GALT LANCL2 ACVRL1 SCGB3A1 ASB7 FNTA HOXD13 MAPRE1 SELENOF NKIRAS2 MLEC ARHGAP19 SYNE2 FAM194C ABCF1 SMAP1 DCAF7 SLAMF9 GAST TOMM70 CFAP100 CLUH FADS3 B2M ASPA TRIOBP NADSYN1 KDELR1 SOAT2 GBX1 CCL11 NSUN5 SFPQ P4HTM TMEM266 LRFN4 SHISA7 TIA1 SEPTIN6 PA2G4 PGGT1B BNC2 MRPL28 RIN3 S100A5 GNLY NPHP3 CLCF1 TANC1 MNT CFAP68 RDX KLF10 PBXIP1 SLC43A2 ANTKMT PRR14L IL11RA THNSL1 DLL1 GTF2F1 GIN1 CWF19L1 ACP5 PKNOX2 ARB2A FAM161A MYO1F SPATA18 STX1B RGMA BTC TREX1 GOLGA7B BLM SMOC1 SNX10 ADH1C ZNF518B ANK1 IGF2 DUSP18 H2AC6 PHYHIP PAX5 TOP3A DOCK9 PROCA1 ZNF444 STRA8 MZF1 DCTN3 GNAO1 FXR1 TFF1 STRADA SLA DBX2 AUH SORD AURKAIP1 DDX25 CD34 TNK1 HEMGN CUL1 NPC1 NT5E TTC1 MYO9B UBN2 ASIC3 SLC35G1 DCSTAMP BRINP2 PSMB10 CPAP ASB16 CDHR3 SCGB1C1 USP37 EXOSC10 NMNAT2 COMT SNAI1 KYAT3 PRR19 CCDC28A LGALS2 SLC50A1 MYSM1 SERPINB1 MTFR2 PPP4R3B DDIT4 TRIM44 NUCB1

Column: Table4.XLSX-Sheet4-Unnamed_1
Caption: Click here for additional data file
Genes (877): RPS6KB2 CALCOCO1 POLD2 ADH5 ZNFX1 KLC1 FHL2 MSRB1 CBY2 EPB41L1 ZBTB14 ZDHHC16 MVD UHRF1 OGDH MPV17L2 HGH1 HGFAC COG1 CCNQ ZDHHC3 RAB34 LARP1 GRB10 ATP1B4 TMEM131L NPDC1 SLC7A2 SLC22A7 PDPK1 NR1H3 NPRL3 LNPK TPMT PAQR6 XRCC3 COX17 CD52 DAGLB TJP2 ACVR1B DAG1 ZNF358 NT5C NRBP1 SUSD5 PPP2R5D NAAA TRAP1 SSH1 TSPAN4 ZC3H3 CCDC22 KLHL15 LRRC43 PTCD2 PPAN FXYD1 DNASE1L3 THOC5 SNCG SLC46A3 ANAPC11 CEP295 CALCB TAGLN2 NLRX1 NME3 MNT BMP1 SDHC SGTA EMD PSMD1 PABPN1 WHR1 SLC26A1 SLC22A23 TMEM25 SLC2A8 LCN9 ATCAY SYVN1 TERF1 MKLN1 UBTF CDC42EP2 CRLS1 TMEM170B INTS9 KLK6 MIF4GD MAPK7 SMYD5 VWF COLGALT1 CEP89 CDHR3 ARSD TRPV5 TOR3A LTBP2 SART1 CUTA VENTX CEL TCL1B GPAT4 TCAP RARG ACTA1 ADAM33 MEX3D LPCAT3 RFXAP HIVEP2 NKTR VAV1 PABPC4 COX11 DGAT1 ACER2 FAN1 HOMER3 OSCAR LRRC51 CRB2 ASB2 GATAD1 TGFBRAP1 PRDX1 TSC2 CCDC125 CENPS RARRES2 SLC22A2 COL4A2 SLC35G2 GNG7 CD4 EEIG1 MADD SH2D2A CHMP4A FAM20C APTX AXL POLR2I ELP6 CIMAP1D SEMA4C SRR CFAP221 LANCL2 WDR97 RAD23A MED22 OSBPL10 S1PR2 MRPL9 FMO5 GEMIN6 PARVA SOX8 TXNRD2 ARC FOXP3 HNRNPA2B1 CD200R1 ARHGAP11A PI4KB DHX35 MLX RIPK1 CTSF ARHGAP27 MARCHF9 VWA7 NWD1 ALG5 IL4R SLC7A9 GGA1 HAUS2 B4GALT2 LZTR1 GLIS2 ADISSP TSNAXIP1 CD69 ZGRF1 CDCA7L NDUFA10 HSPBP1 FLNA ITM2C TMEM98 HSPA8 SH3TC1 SPIRE2 PNOC SNAP47 ACSL6 AAMP FSTL4 NONO MIEF2 NANS PPP4R3B KRT18 P3H3 FAM222A SCN2A EARS2 IFNAR1 HK1 ABCF1 DOCK9 ACVRL1 P4HTM IFT140 TOP3A RAMP3 CACNA2D2 SP110 ZGPAT RASGEF1C CD6 PLEKHM1 VWA3A TMEM120A TEX264 NOL4 TP53INP2 CACNB1 ETV7 ICAM5 DNAJB13 MCU TSPAN17 NME6 NCSTN HIGD1B BAIAP2 RAPGEF5 EIF3B TNFRSF12A STUB1 ARMH3 CHMP4B SMC6 STRN3 ADAT3 AKT1 MSMP CDKN1C RASGRP4 TNIK LRWD1 SYT17 GYS1 SCN1B FCGBP TSHZ1 BICDL2 RNF215 VPS26B NCKAP5L UMOD UBAP2L TRIM2 DHFR KNTC1 KIAA2013 RTN4R SLA2 ELOVL1 FGGY TLCD3A RUVBL1 PNPLA6 HAPLN2 TDRD10 SGMS1 ALDH16A1 GATAD2A HFE PTCD3 ZKSCAN7 PPFIBP2 RBM17 ACSS1 LARP6 PPIE STK40 ELF5 IST1 CPNE2 TTC7B S100A5 PHOX2B EBI3 SAXO2 SLC25A20 HROB ST6GALNAC4 CFAP100 TTC4 MYBPHL PTGER1 ZNF277 CELF3 SEPTIN5 TMEM70 MAP4 C11orf97 POLR1G EPS8L2 TMEM163 KRT14 STK25 APP BTBD2 NKX6-2 BICDL1 CHKB TMEM52 SCYL1 SQSTM1 GIMAP6 COPS7A ASS1 ANKS1A MNS1 ARHGAP1 PI4KA WDR17 PPEF1 CHMP6 TNFRSF1A CLN5 PPOX BEX4 ZNF335 PLIN5 ETV1 CA7 OSTM1 COL5A3 MAN1C1 VEGFA EIF4EBP3 PDGFB WDR55 ATP2B3 RABEP2 SCGB1A1 RHOG ADORA2A ABHD14B MUC6 ECH1 RALGDS SLC38A12 UBTD1 PSEN2 CD248 GSDMD ATG7 MAP3K11 FGF22 PDAP1 NOTCH1 AGPAT2 ELAPOR2 SAC3D1 RAB4B PSD2 TTLL9 LIG3 MMS19 NFKB1 VGLL4 ARHGEF12 GATA6 RECQL5 YIPF2 VPS26C BRD8 TMEM184C PLAC8 VAPB NOL6 XTBD1 CKB C12orf57 DNAAF8 CTIF POFUT2 PIERCE1 METTL6 PACSIN2 KLF13 MBTPS1 CELF4 PLIN2 PEX2 FANCD2 NDST1 KLHDC9 GPR137 CFAP73 NDUFS6 DIABLO UNC119 SCGB3A1 RBPMS2 MLLT1 ZDHHC6 MAFF XAB2 DKC1 MED24 FNDC4 HMGA1 TSEN34 PSMD8 DNAJB5 VWA5B2 ABLIM2 FGD3 KLK7 KIF12 CEP131 ADCK2 FMNL3 DYNLRB2 SKI CBLN3 SAE1 SAMD11 ANKS3 DELE1 GDPD2 PKP1 PPP1R11 CFAP251 FMNL1 GRHL3 AKR1E2 TAF1D TARS2 CYBC1 CPZ FAXDC2 ECSIT CSNK1G2 CYB5R5 DHRS7B REPIN1 AP1M1 CAMKV SLC25A25 PGLS AIP TFB1M B4GALNT1 DIS3L2 ATG2A VWC2L TMPRSS4 NOL12 B3GNT9 DORIP1 FAM194C PLXND1 BET1L S1PR5 PHPT1 DICER1 TAF15 KLHL22 CCND3 CPNE1 CTNNBIP1 TNFAIP1 PIP5K1C NIBAN3 MAB21L4 GAS7 KIAA0586 MARK2 SCAF8 CABYR MAP1LC3A DDHD2 GCLC SMARCD3 PACSIN3 SMARCC2 TOM1 NRROS GNAO1 CPLX3 MCRIP1 AGRN WNK4 NDRG1 CD164L2 CPXM1 TTLL1 STRADA LEMD1 ELAVL1 CHRDL2 ALG1 CYP21A2 IKBKE MYL4 TACC3 RPL3 ATP5F1D EMID1 GSR B3GALT5 IL33R DDX39A ZSWIM4 SELENBP1 FKBP11 RNF41 ZNF516 FAM3A USP21 IHH LETM1 KLHL38 ADAM15 IKBKG SPTAN1 ADRA2B ERI3 CFAP65 NQO2 EPO PSMC1 DYM PLCL2 HUS1 HTR1D GPR12 CCDC9 TMEM109 VRK3 BPHL SLX4 MYO9A SPECC1L NUP188 DENND4B NDRG4 NENF SEC14L5 SEMA4D RNASEK ITGB1BP1 TREML2 RP9 PAOX KHDRBS2 ARHGDIA RABEP1 TMEM176B F3 ALKBH4 CUL4A DET1 COQ8A MIEF1 P2RX7 DMPK MYO9B RPLP2 ALDOC KATNAL1 MAST3 TTC31 HNRNPD DOCK2 ACAN PRKG2 MMD2 SPTBN2 CD27 AKAP13 MTFR1 CPE DGKZ CLSTN1 A1BG ZDHHC8 NR1I3 KHDRBS3 HAND1 SNRNP200 SCP2 FHIP1A HDAC10 PTPN3 GADD45B CCDC166 PAG1 KYAT3 PAX2 MAF1 TPM2 SARDH C1orf122 DUSP18 SNX20 RPL29 CTSB EFNA4 NSMAF ITIH4 CHRM4 SKIC8 IGSF9 COL16A1 MFAP4 ATPSCKMT MLPH JUP PLEKHA7 LCN12 NR5A2 LRRK1 CAPG LEF1 ATP13A1 TATDN2 TESPA1 WDR73 TMEM161B COL9A2 FKRP FOLR2 LMAN2 TNS4 DOCK6 ARID5A AZI2 D2HGDH DGCR6L SCMH1 TACC1 PADI6 TTYH1 KDM6B LPIN3 INO80B RHOH KBTBD12 STRN4 IL21R ARHGAP24 USP6NL ABCD1 UBAC1 CBX2 HDAC6 WHRN CCDC80 TELO2 NID1 GSTA4 TSPAN1 SLC12A9 ADGRL1 GSTZ1 ZNF462 PPP3CC ASF1B TMEM106C BRINP1 MRPS22 DGUOK MCM4 C18orf21 SLC10A3 SMPD2 TAP1 KBTBD13 PDLIM7 MAP3K9 DYRK3 GLP1R CSTPP1 CCT7 ACSM5 HSPB7 A2ML1 RAD51B ALDH1L2 EMC10 MIER1 DUSP5 MAPKBP1 HERC5 CFAP46 ADAM28 KCNH6 CTNS TWNK DISP3 RPL18 SMPDL3A PGK1 SOAT2 RXFP2 RAB3A BACC1 ZFYVE16 C2CD2L CSNK2B SERPINB1 COMT INPP5K FES PTPN5 ARSG XPO6 NAXD ACOT8 AP3B1 MAU2 SRRM2 STRA8 ZNHIT6 CD99 MZF1 DHRS13 PRP4K TMED1 CNRIP1 PDE4DIP SNAPC1 SSH3 DHRS1 FBXL5 EMC4 PSMB2 MCAT SCARB1 DOT1L CCL3L1 MON1A KCTD5 LRRC45 ZNF655 TSSK4 SURF1 CLUH ARF1 MAPK8IP1 RBP5 BCAN THBD KANK1 SNX15 YTHDF1 DCLRE1A PARP16 DPM1 KATNB1 MRPS34 MTFR1L DENND5A AHDC1 RMND5B RHBDL1 CD226 ITGB1BP2 OCM TMPRSS9 KLHL2 ZFR2 CLCN2 ZBTB40 SPIN1 PPP1R13B ARMCX5 PCBP4 IMPDH2 WDR46 BAX MRPL43 LRRC56 DCUN1D2 VBP1 ITGB2 GALC TRH ARHGAP19 RGS19 HPD SMPDL3B KMT2E NUB1 SMCR8 FRAS1 KLC4 SOX7 WDR59 TTC36 ROR2 TMEM54 POT1 CNP SIRT4 GPALPP1 FAM135B ENTPD8 TMEM179B SLC66A3 RAB11FIP3 HAUS3 GBX1 EPHX3 FATE1 PPP1R3C ASXL1 LYPD8 HMOX2 PDE4B KLK8 GPR17 DRD2 TERF2 FBH1 FSHR JDP2 CXCL16 OGFOD2 ACACA B3GAT3 TMEM79 JADE2 SULF2 PGM1 ADRA1A PUF60 IL10RB CLDN4 CD151 TESK2 RING1 CORIN P2RY12 FSTL3 BCAP31 RHOD ZNF362 DSG2 WNT9B EMC3 CEP63 SF3A1 PAQR3 ICMT TTC3 TMPRSS6 ADCYAP1 ABHD17A EEF2K ZC3HAV1 PLOD1
